Paper: PMC5983209
Source: Rummagene, which extracts columns of genes from supplementary tables. Genes are given as human symbols even where the study used another organism, and not in the table's order.

Column: MOL2-12-953-s002.xlsx-docetaxel-7nM_docetaxel
Caption: we initially determined the IC50 values of docetaxel and vinorelbine in HAP1 cells (Fig. **S1**)  Table S1. Gene‐trap insertion counts  Click here for additional data file
Genes (53): TRIP13, ABCB1, ARPC2, KIF4A, KLF16, SPTLC2, RERE, POLG2, PTP4A2, PPP4R1, CTDNEP1, KATNB1, CHD1, RNF4, THRA, KIF18B, SMAD4, UBE3D, EIF4B, RCC1L, CCDC47, RANBP3, LCOR, ACTR3, SP1, ISCA1, CHTF8, KNTC1, BBX, WDR62, C1QBP, DAP3, MAPKAP1, NSF, NAA35, KATNA1, MAD2L1, CDIN1, ZNF292, FBXO11, EEFSEC, TTL, VEZT, CDC50A, CNOT2, CCNB1, CKS1B, PRKDC, MAD1L1, TPK1, YWHAE, HTT, NMNAT1

Column: MOL2-12-953-s002.xlsx-docetaxel-Unnamed_1
Caption: we initially determined the IC50 values of docetaxel and vinorelbine in HAP1 cells (Fig. **S1**)  Table S1. Gene‐trap insertion counts  Click here for additional data file
Genes (51): KNTC1, PTP4A2, RANBP3, BBX, TPK1, EEFSEC, CKS1B, RERE, VEZT, ISCA1, THRA, UBE3D, DAP3, MAD2L2, ABCB1, POLG2, CDIN1, KATNB1, KATNA1, CTDNEP1, MAPKAP1, ARPC2, SPTLC2, CHD1, CDC50A, ZNF292, PRKDC, CNOT2, CHTF8, MAD1L1, YWHAE, KLF16, KIF4A, SMAD4, PPP4R1, TTL, NMNAT1, HTT, KIF18B, FBXO11, CCDC47, ACTR3, CCNB1, NAA35, TRIP13, EIF4B, RNF4, WDR62, LCOR, SP1, C1QBP

Column: MOL2-12-953-s002.xlsx-vinorelbine-16nM_vinorelbine
Caption: we initially determined the IC50 values of docetaxel and vinorelbine in HAP1 cells (Fig. **S1**)  Table S1. Gene‐trap insertion counts  Click here for additional data file
Genes (72): LIG3, CDC50A, POLG2, CTDSPL2, FANCD2, LARP7, ABCB1, DHX35, KANSL3, GATB, ISCA1, KIF15, PPP4R1, FANCL, RPRD2, MTPAP, RCC1L, CDC25A, CTBP2, GATAD2B, SMARCC1, TUBA1C, SETD5, NF2, BRIP1, CS, SGF29, ZNF711, CXXC1, PPP6R3, ARID1A, ARPC2, TOE1, PPP2R2A, CIP2A, WNK1, PPIL1, UBE2H, PTPA, TPK1, SEPHS1, TLK2, PPME1, MDC1, RB1, KDM2A, ARID2, MTG1, UBE4B, MNT, FOXK2, FANCE, CDIN1, PFDN1, CUL3, CREBBP, CNOT2, UBE3D, TRIT1, MCM2, EPC2, KIF4A, UBR4, LRRC40, PRDM15, HELZ, KPNA3, NIPBL, SP3, FBXW7, QRICH1, HCFC1

Column: MOL2-12-953-s002.xlsx-vinorelbine-Unnamed_1
Caption: we initially determined the IC50 values of docetaxel and vinorelbine in HAP1 cells (Fig. **S1**)  Table S1. Gene‐trap insertion counts  Click here for additional data file
Genes (74): TLK2, CS, KIF4A, CXXC1, KIF15, ARID2, PPP6R3, CTDSPL2, PFDN1, LARP7, QRICH1, FANCE, EHMT1, LRRC40, RB1, PPME1, PRDM15, ZNF711, NIPBL, FANCL, TPK1, PTPA, CIP2A, KANSL3, FOXK2, SETD5, ARID1A, UBE2H, SP3, NF2, MTPAP, CREBBP, KPNA3, ARPC2, KDM2A, CUL3, SRCAP, CTBP2, TUBA1C, FANCD2, PTCD3, CDC25A, CNOT2, WNK1, CDC50A, SEPHS1, GATAD2B, ISCA1, HELZ, ABCB1, TOE1, PPP4R1, CDIN1, GATB, EPC2, UBE4B, DHX35, RPRD2, PPP2R2A, BRIP1, FBXW7, HCFC1, MNT, UBE3D, UBR4, LIG3, MTG1, POLG2, SMARCC1, SGF29, MDC1, PPIL1, MCM2, TRIT1
